Paper: PMC4640986
Gene lists read by software from the paper's tables and supplementary files (Rummagene). Names were converted to human gene symbols, whatever the organism studied; row order is not kept.

Column: v1.xml-Table_4-name
Genes (12): CD109, CD9, CD84, CD52, CD86, CD72, CD53, CD14, CD48, CD68, CD33, CD37
